Source: Rummagene, which extracts columns of genes from supplementary tables. Genes are given as human symbols even where the study used another organism, and not in the table's order.

Genes (5): PRDX6, HSD3B1, ACOT4, VAPA, PLA2G4D
Column: TCA-16-e70020-s012.xlsx-Sheet1-Unnamed_143

Genes (5): LPIN2, AGPAT3, ERP29, SLC25A20, HSD3B2
Column: TCA-16-e70020-s012.xlsx-Sheet1-Unnamed_144

Genes (5): PCYT1A, H2AZ1, STS, ALOXE3, PLPP6
Column: TCA-16-e70020-s012.xlsx-Sheet1-Unnamed_145

Genes (5): AKR1B15, TBL1X, ALOX12B, ACP6, GAPDHS
Column: TCA-16-e70020-s012.xlsx-Sheet1-Unnamed_146

Genes (5): DHCR24, TIPE2, ALOX15B, ABCD1, CYP21A2
Column: TCA-16-e70020-s012.xlsx-Sheet1-Unnamed_147

Genes (5): BMX, AMACR, CYP8B1, ALPI, GAD2
Column: TCA-16-e70020-s012.xlsx-Sheet1-Unnamed_148

Genes (5): PTPRG, MTMR8, ACBD4, CDS1, FDX2
Column: TCA-16-e70020-s012.xlsx-Sheet1-Unnamed_149

Genes (5): MTMR14, CYP4F2, ACACA, PCYT1B, TP53INP2
Column: TCA-16-e70020-s012.xlsx-Sheet1-Unnamed_151

Genes (93): ADSL, BCKDHB, D2HGDH, GAPDHS, GRHPR, RAP1GDS1, TDO2, PTPRG, ENO2, DLD, GABARAPL1, MAOA, H2AZ1, SERINC1, HSDL2, CD1D, UROS, SDHA, HSP90AA1, SMS, ALAD, PRDX6, OSTC, FMO1, DLST, CA4, METAP1, YWHAH, SUCLG1, BPHL, CPOX, REEP6, S100A10, ALDOA, MDH2, IDH3G, ERP29, ECH1, ACSS1, ENO3, AOC3, HCCS, VNN1, LGALS1, FH, GAD2, GSTZ1, IDH1, RDH16, SDHC, LDHA, APEX1, SUCLA2, GLUL, NBN, MIF, RDH11, SUCLG2, ODC1, BLVRA, NTHL1, PSME1, MDH1, UBE2L6, HIBCH, BMPR1B, UROD, KMT5A, PTS, TP53INP2, ALDH3A1, ETFDH, HSD17B10, PDHA1, RETSAT, NCAPH2, UGDH, MIX23, IL4I1, PCBD1, CA6, INMT, SDHD, EPHX1, HSPH1, CA2, AUH, CRYZ, AADAT, ACO2, IDH3B, PDHB, ALDH1A1
Column: TCA-16-e70020-s009.xlsx-EVenn-Table_S1-2_LMRGs_from_GSEA

Genes (168): GLYCTK, UGT2A1, GPX7, DGKB, ST6GALNAC5, AKT1, UGT1A4, ST3GAL1, UGT2B4, GCNT2, PRKAB1, UGT2B15, ST6GALNAC6, IRS2, PCK1, IKBKB, COMT, NFKBIE, SLC33A1, FUT9, ADH5, NFKBIB, DGKA, LIPG, G6PC2, TNF, B3GNT3, APOC3, B3GALT5, CYP3A7, OLR1, RXRG, DGKH, AKR1A1, FUT7, TNFRSF1A, B4GALT3, UGT1A6, GBGT1, SLC2A4, SOCS3, B3GNT2, CYP3A43, B4GALT6, MAPK10, PRKAA1, B3GALT2, DGKE, ADIPOQ, PLTP, GPX5, SOAT2, CYP3A5, DGKZ, SULT1E1, A4GALT, DGKI, ADH4, CHUK, ADH6, LPL, B3GNT5, PDPK1, FUT3, UGT1A1, B3GALT4, PNLIP, NFKBIA, PTPN11, LCAT, UGT2B11, LIPA, UGT2B17, ADH1B, ST3GAL4, G6PC1, PNLIPRP1, UBC, ST3GAL5, UGT2A3, B4GALT2, DGKG, B3GALT1, GPX3, MAPK9, JMJD7-PLA2G4B, FUT2, B4GAT1, NFKB1, LEPR, UCP1, SOAT1, SORBS1, PLA2G2C, TKFC, DGKD, ABO, SULT2B1, FUT5, CAMKK2, LIPF, PLA2G12B, ST6GALNAC4, STAT3, ST8SIA5, IKBKG, AKT3, ALDH7A1, B3GNT4, ST6GALNAC3, IRS4, FUT4, UGT2B28, LYPLA1, ACADSB, ADIPOR1, B4GALT4, LYPLA2, LIPC, GGT6, PNLIPRP2, MAPK8, CPT1C, GPX6, JAK2, CYP2C18, PRKCQ, NPY, AGRP, UGT2B7, FUT6, GAL3ST1, UGT1A5, UGT2B10, UGT1A10, SLC2A1, ST8SIA1, PRKAG3, MTOR, RELA, HSD17B6, ALDH2, TRADD, ST3GAL2, ALDH1B1, ADPRM, ST3GAL3, IRS1, UGT1A7, UGT1A8, GGT7, CAMKK1, MMP1, ST3GAL6, FUT1, AKT2, TNFRSF1B, ADH1A, LEP, PRKAG1, NAGA, PCK2, B4GALT1, STK11, UGT1A3, DGKQ, ILK, TRAF2
Column: TCA-16-e70020-s009.xlsx-EVenn-Unnamed_1

Genes (493): GBA2, MED25, STARD3, VAC14, ACAD10, STARD5, HSD3B7, TRIB3, PIP4K2A, HACD1, ELOVL1, MCAT, GLB1L, PHYH, PTEN, PCCB, FAR1, THEM4, SEC24D, LRP2, PIAS4, HACD4, PRKD2, CGA, S1PR3, GPS2, OSBPL8, PLA2G4C, PPM1L, ACSBG1, FDPS, MTMR9, SBF1, ABCA1, RAB4A, ORMDL1, OSBPL1A, RAN, FIG4, PNPLA5, UBE2I, CERS2, NR1D1, CERT1, MTMR4, PNPLA8, MTMR14, TIPE1, PITPNM1, ACBD4, PI4KB, APOD, CREBBP, DHRS7B, TMEM86B, ELOVL2, MTMR10, NFYC, ARSI, CYP4F12, FAAH2, PLEKHA3, CYP4F22, ALPI, S1PR1, PIP4K2B, PIK3CA, PON1, ESRRA, SUMF1, PIK3CG, ACOT12, CYP2D6, HMGCLL1, MED12, MIGA2, TSPO, ACLY, CYP2A13, SLC10A2, ACBD5, GPCPD1, PI4K2A, PRXL2B, PIP5K1A, VDR, MED19, MED21, PLEKHA8, BMX, RAB14, AGMO, PITPNM3, ARSG, MED11, ABCD1, LBR, INPP5K, AHRR, S1PR2, TGS1, GK3, HELZ2, MTMR2, MTMR7, TECR, KPNB1, BAAT, CYP4F8, INPP5J, LHB, MED29, PLD3, SIN3A, PLPPR1, PON3, THRSP, ACOXL, MED26, FAM120B, INPPL1, ACOT6, MED7, NCOA1, ABHD5, PRKD1, PLA2R1, MIGA1, ELOVL3, NRF1, PRKACB, MED20, PLAAT1, ALOXE3, CYP39A1, LIPH, SCAP, CCNC, NPAS2, PIK3C3, CIDEC, HACD3, GDE1, OSBPL6, CBR4, MED24, ABCB11, TPTE, ACOT13, PON2, ABHD4, NR1H4, MED27, CDK8, SLC44A1, PCTP, STARD7, FA2H, SYNJ2, AWAT1, MTMR12, SEC24C, ANKRD1, MED22, RGL1, ALDH3B1, NCOR1, MAPKAPK2, PPT2, PIK3C2B, NCOA2, INPP5F, MFSD2A, ACBD6, THEM5, INPP5D, NFYB, CYP24A1, PRKD3, MED16, PTPMT1, MID1IP1, CYP1A2, MED13L, S1PR5, NDUFAB1, LGMN, MED28, CH25H, NUDT19, ORMDL2, PIK3CB, PIK3CD, PPP1CA, PIKFYVE, NCOR2, SLC44A5, S1PR4, MED10, CSNK2A1, ACSF2, INPP5E, PCCA, CSNK2A2, MTMR6, OLAH, STARD3NL, PLA2G4D, FADS1, ACOT4, ESYT2, MED30, ACSF3, SUMO2, DDHD1, ELOVL7, PRKACG, TNFAIP8, PLEKHA4, ARF3, STAR, OSBPL2, INPP4B, SLC44A4, PI4K2B, THRAP3, INPP4A, PLA1A, TIAM2, NCOA6, ACOT1, PLBD1, TSPOAP1, GDPD5, MTMR3, PLA2G4F, TXNRD1, AACS, PRKACA, CYP4F11, ENPP6, SPTSSA, MED18, AGPS, PLEKHA1, SULT2A1, SIN3B, CYP2R1, SLC44A3, RAB5A, INSIG1, VAPB, OXCT1, CDK19, ARSB, HDAC3, TIPE3, FDXR, SLCO1B1, SBF2, TNFRSF21, STARD10, LCN1, PITPNB, PLIN2, CPNE1, OSBPL5, STARD4, SLC44A2, CAV1, ARNT, ESYT1, PNPLA4, PTGR2, GLTP, AMACR, GDPD1, ACACA, MBTPS1, SLC25A20, PNPLA2, CERS6, LPAR5, PLAAT3, PNPLA7, SLC25A17, SREBF2, BDH1, MTMR8, PTGR1, PEX11A, SLC10A1, ARSD, OCRL, SUMF2, ACOT9, MED15, CYP4B1, HMGCR, CPTP, LCN9, CUBN, PIK3C2G, HSD17B14, DECR2, SELENOI, PLEKHA6, LCN15, MTMR1, ALOX5AP, SPTLC3, MED17, PLEKHA5, PLD6, PLD4, RORA, PTPN13, PIK3R6, FHL2, MED13, AGT, ETNPPL, MTF1, ARSL, PIP4P1, MBTPS2, OSBP, ABCC3, ARSK, PPARGC1B, ACSS3, DPEP2, ALAS1, LPAR2, CPNE6, HTD2, MOGAT2, ALDH3B2, MED4, ESYT3, HACL1, GLIPR1, FAR2, FDX1, ACAD11, SEC24A, ARNT2, TBL1XR1, GM2A, PI4KA, ARSH, MED8, LIPI, BDH2, GSTM4, PLPPR2, OSBPL9, SAMD8, CHD9, SAR1B, FAAH, PLPPR3, PLPPR5, NFYA, CERS3, LPAR1, CTSA, STARD6, RUFY1, PIK3R1, SEC23A, MED23, ARSJ, LIPE, AHR, SMARCD3, SLC27A3, CYP46A1, BMAL1, ACOT7, PITPNM2, PLIN3, PLB1, ACSBG2, PIK3R2, OXCT2, TPTE2, PECR, HILPDA, ELOVL6, CERS5, MED14, HSD17B13, SLCO1A2, OSBPL3, PLPP6, MOGAT3, MORC2, PNPLA6, LPAR3, ACOT11, ACSM6, ABCC1, ORMDL3, AKR1B15, MED31, MVD, TECRL, MTM1, MED6, LCN12, ARF1, CROT, CPNE3, NCOA3, CERS4, PLPPR4, PMVK, DPEP1, PIP5K1B, MECR, PLEKHA2, CSNK2B, GGPS1, DGAT2L6, FDX2, AGPAT5, MED9, LPIN2, SPTSSB, SYNJ1, PSAP, PLAAT5, MMUT, ARSF, LPIN3, SACM1L, BCHE, FITM1, ACP6, DPEP3, PPT1, SLCO1B3, SREBF1, PIK3C2A, PIK3R5, FITM2, ARV1, FABP9, CEPT1, GDPD3, ACBD7, PLAAT4, ELOVL4, SP1, OSBPL10, TIPE2, SEC24B, GRHL1, ABHD3, PIP5K1C, SLC25A1, IDI2, CLOCK, MVK, GC, CPNE7, FABP12, TBL1X, PLAAT2, EP300, PPP1CC, NR1H2, INSIG2, PIK3R3, PIK3R4, ABCB4, CARM1, CERS1, PIP4K2C, CYP2F1, HACD2, PPP1CB, DDHD2, CYP2A7, MMAA, MED1, MOGAT1, ALB, LPIN1, PTGES3, CSNK1G2, VAPA
Column: TCA-16-e70020-s009.xlsx-EVenn-Unnamed_2

Genes (8): ADH1C, GCDH, ADH7, CEL, AQP7, ALDH9A1, CBR3, ADIPOR2
Column: TCA-16-e70020-s009.xlsx-EVenn-Unnamed_3

Genes (19): ELOVL5, G0S2, DECR1, CIDEA, HAO2, HMGCS1, IDI1, FASN, CRAT, HSD17B11, SLC22A5, ACOT2, MCEE, MLYCD, HMGCL, ACSM3, HSD17B4, HPGD, ACOT8
Column: TCA-16-e70020-s009.xlsx-EVenn-Unnamed_4

Genes (212): CYP19A1, SPTLC2, ARSA, APOA2, HSD3B2, CYP2C9, SGMS2, B3GALNT1, PGS1, PLPP1, LSS, SMPD4, DBI, ETNK2, CYP2C19, ALOX15, LTA4H, FABP3, PRKAA2, EPHX2, PTGES2, SGPL1, ACACB, TM7SF2, SMPD2, CYP4F3, GALC, SPHK1, NEU1, MSMO1, CHAT, PPARD, HEXA, ACSL6, ACER1, CYP17A1, GNPAT, PPARGC1A, STS, CYP2E1, CYP7B1, HADHA, RXRB, SRD5A3, SLC27A5, PLPP3, UGT8, LPCAT2, ALOX5, PLD1, PRKAB2, MBOAT1, AKR1D1, SMPD3, GPX4, CYP21A2, PTGS1, ENPP7, PEMT, GGT5, PPARG, CYP2U1, SGMS1, EBP, PLA2G2A, SCP2, PTGS2, AKR1C4, CERK, CDS2, PLA2G12A, AWAT2, HSD17B8, CYP51A1, ASAH2, LPCAT1, MBOAT2, ACSL3, CDS1, ETNK1, FABP6, HSD17B3, PHOSPHO1, SCD5, SQLE, DHCR7, CYP11B1, GPAM, HEXB, LPCAT3, APOA5, TBXAS1, CPT1B, CHKA, PTDSS2, ACAT1, UGCG, GK2, GPAT3, SGPP2, RXRA, GPD1L, HSD17B2, PRKAG2, HSD11B2, LPGAT1, GPAT2, LCLAT1, SC5D, FABP5, PLIN1, CRLS1, PNPLA3, CYP4F2, AKR1C1, NEU2, FADS2, SPHK2, PTDSS1, CYP3A4, DGAT1, ACOX2, SLC27A2, ALOX12B, PCYT1B, GGT1, PLA2G5, SPTLC1, FABP7, NEU3, GLA, PLA2G2D, PLA2G10, CHKB, HSD3B1, ANGPTL4, AGPAT1, SRD5A2, CYP27A1, FDFT1, HSD11B1, HSD17B1, ASAH1, SRD5A1, CYP2C8, GBA1, SLC27A1, CHPT1, PTGDS, PCYT2, PLA2G4A, DGAT2, AKR1C2, PLD2, PLA2G4B, CYP2B6, UGT1A9, B4GALNT1, MBOAT7, ALOX12, PLA2G15, AGPAT4, CYP27B1, ACER3, PCYT1A, CYP8B1, LPCAT4, PLA2G2E, DEGS1, NEU4, PTGES, HSD17B12, GPX2, DEGS2, GPX1, KDSR, CDIPT, CYP11A1, PISD, POMC, ACHE, CYP2J2, GPAT4, GK, ACOX3, CYP11B2, PLA2G6, PLA2G1B, ACER2, SGPP1, AGPAT3, ALOX15B, FABP4, APOA1, AGK, NR1H3, AGPAT2, AKR1C3, PLA2G2F, CYP7A1, SMPD1, PLA2G4E, SCD, HPGDS, CYP1B1, PTGIS, SLC27A6, PLA2G3, PLPP2, SLC27A4, AKR1B1, GLB1
Column: TCA-16-e70020-s009.xlsx-EVenn-Unnamed_5

Genes (37): HADH, ACADM, ACOX1, CYP4A22, ACAT2, ECI1, GPD2, CPT2, ECI2, CYP4A11, GPD1, HMGCS2, CPT1A, CD36, FABP2, ACAA1, ACSL4, ACADL, HADHB, ACADVL, LTC4S, FABP1, ACSL1, PPARA, CBR1, DHCR24, ACADS, EHHADH, HSD17B7, MGLL, ACAA2, ME1, CYP1A1, NSDHL, ALDH3A2, ECHS1, ACSL5
Column: TCA-16-e70020-s009.xlsx-EVenn-Unnamed_6

Genes (269): MTMR7, CYP19A1, OXCT2, CA6, ALOX15, TRAF2, ALOX5AP, UGT2B10, CYP4F2, AKR1C1, FMO1, TPTE2, SLCO1A2, CYP2E1, UGT2B7, ST8SIA5, DECR2, CYP1A1, UGT2B11, ACADL, B3GNT3, SLC27A6, SGMS2, LHB, ABCB11, ENPP6, ACACB, CERS1, ACOT12, ST6GALNAC5, CHAT, DGKA, TRIB3, PTGDS, LTC4S, MFSD2A, B4GALT2, BPHL, SLCO1B1, CEL, GAPDHS, G6PC1, PLA2G3, APOA2, ALOX5, FABP4, ETNK2, UGT1A1, BDH1, AKR1C4, CYP27A1, PLAAT1, ALDH1B1, PHOSPHO1, HSD3B1, CYP3A7, UGT1A3, AHRR, ABCB4, CAV1, FABP12, GPAT2, REEP6, PLA2G4D, TXNRD1, PON1, LIPA, MIX23, ALPI, MOGAT2, FA2H, DGKB, PRKAA2, SRD5A1, B4GALT3, FAR2, AWAT2, MOGAT1, PLA2G4F, ELOVL2, SERINC1, ETNPPL, TNFRSF21, CHKB, PNPLA5, LIPF, INMT, CYP1A2, HSD17B1, ANGPTL4, PPARGC1B, PLPP2, B4GALT4, ADH4, CYP3A4, FHL2, PLA2G10, OLR1, CPNE6, THEM5, ALDH3A1, CYP2C18, UGT1A6, CYP2C19, PPARG, IL4I1, MOGAT3, CYP2F1, HSD17B13, DGKI, HMGCLL1, INPP4B, AWAT1, LPAR2, BAAT, FDX2, PCYT1B, CA4, HACD4, LPL, CBR1, FABP5, GPD1, UGT2A3, PNLIPRP1, GC, B4GALNT1, PLA2G2C, UGDH, PTGES, HILPDA, HPGDS, PIK3R5, AKR1C2, GRHL1, CYP4F8, GK3, VNN1, UGT2B15, NR1H4, ADH1A, FUT6, LYPLA1, PLPP3, ELOVL6, SLC2A1, CYP24A1, ELOVL4, CYP4F3, ACOXL, LIPI, PNPLA6, CPNE7, CERS3, UGT2B28, B3GALT5, CYP4B1, GPX3, UGT1A7, SCD5, ANKRD1, SLC27A2, ACP6, ST6GALNAC3, LPGAT1, SORBS1, GAD2, SYNJ2, UGT1A8, G6PC2, UGT1A10, SGPP2, AGMO, OSBPL6, CYP27B1, CIDEC, FUT3, AGRP, LCN1, PLEKHA6, ARSH, PLA2G2F, CBR3, CYP21A2, CPOX, HSD17B2, S1PR5, AKR1B15, ALOXE3, CGA, UGT8, AOC3, AKR1D1, FABP7, BCHE, APOC3, ACOT11, S1PR1, CPT1C, PLPPR5, ACBD7, MMP1, AKR1C3, PTGIS, ADH1B, PIP5K1B, SELENOI, SGPL1, CYP4F11, SLC27A3, PLPPR3, PLA2G2D, PLEKHA8, CD36, FUT9, CPT1B, ENO3, CYP2B6, FUT2, LCN15, NPAS2, LDHA, DGAT2L6, PLA2G1B, PLA2G5, PRKCQ, SRD5A3, PLA2G4A, SLC44A5, DPEP1, CYP2D6, PIK3R2, SPTSSB, B3GALNT1, B3GNT4, SOCS3, LEPR, ACSBG1, ABCC3, ACHE, PIK3C2G, ADH1C, INPP5K, ALDOA, ASAH2, CYP2C9, CYP7A1, PTGR1, RXRG, HSD17B6, ACSS3, GPX2, TIPE3, AGT, CYP8B1, ST3GAL3, TDO2, DPEP2, ALB, SLCO1B3, ALDH2, ODC1, CERS6, ARSF, S1PR4, LCN12, ALDH3B2, HSD3B2, PCK1
Column: TCA-16-e70020-s007.xlsx-2_counts_mRNA_DeSeq2_result_Dif-Table_S4_LMRGs_dif_by_DESeq2_analysis

Genes (1023): PZP, PLLP, EPB41L2, MYZAP, MMRN2, PPP1R14B, DNAJC12, CHPF, SLC25A10, SLC46A2, LGSN, C1orf162, FHL5, HBG2, GREM1, HAS1, HGD, ADAM28, RSPH1, FCN3, MAP3K8, COL11A1, LYZ, ARHGAP31, IGSF10, GALNT6, ANKRD22, SNTN, HCAR3, C1QA, TPX2, CA9, TMEM45B, OTUD1, PPAT, GFPT1, FAM107A, MNX1, CCM2L, FERMT1, S1PR1, LILRA5, LAD1, CAV1, KIF15, VSTM2L, OMD, TMEM139, VSIG1, RECQL4, USHBP1, KCNA5, ALOX5AP, STK39, NEXN, ST14, MYCT1, SOCS2, ADRB2, RILPL2, KANK3, GLIPR2, FXYD1, ZNF331, DENND3, ART4, EFEMP1, ABCA8, SCN7A, ABLIM3, POLQ, MYH10, IGFBP6, NQO1, MARCKSL1, CORO2B, PYCR1, ANXA3, PI16, HBA1, TSPAN12, THBD, TMT1A, RRAS, CXCL12, CXCL13, CDO1, MMP13, AFF3, SLC14A1, CLC, CAB39L, RBMS3, ABCB1, PTPRH, CCNF, SOX7, ROPN1L, PDIA4, PID1, C8B, TMEM100, ITM2A, MNDA, UPK3B, PLAU, EFCC1, SLC6A4, MELK, THY1, TYMS, RHBDL1, ADIRF, CCNA2, PCSK1N, SLC2A5, PLAC8, C5AR1, PDZD2, PPM1F, CX3CR1, FGR, PODXL2, SEMA4B, SMAD6, CD1A, PRELP, TNNC1, FIBIN, PLBD1, PHACTR1, P3H2, TMEM190, AOX1, HABP2, HIGD1B, GPX2, PTK6, PRF1, FAM216B, AOC1, BMP6, RAMP2, COL6A6, PDE8B, ANGPTL7, GAD1, COL5A2, CD163, COL6A5, GRK5, TTK, CDCA3, FMO3, KIF20A, MMP1, SYNC, CD19, HBEGF, ABCC3, CERCAM, CEP55, FAP, NUF2, CFD, ZNF750, CTNNAL1, PROK2, AKR1B10, CHRNA5, TIE1, MYH11, CKAP2L, SGCA, HSPB8, E2F8, KDELR3, DES, VGLL3, CENPE, COXFA4L3, CCN5, FPR2, GLB1L2, ARHGEF19, IL7R, LIFR, ABCA12, PKHD1L1, ITGA8, GPIHBP1, KANK4, ZBED2, SPATA18, SCARA5, BAIAP2L1, ZEB2, C10orf67, EMCN, SESN1, FBLN5, WFDC2, STAC, HS6ST2, SLC5A3, OLR1, SLC7A7, KISS1R, HDC, HKDC1, GJB6, ADAMDEC1, HSD17B6, PAK6, SCGB3A2, SYNM, CLDN2, PAEP, HBG1, CLEC12A, FAM110D, CALCRL, ANLN, CD52, RHBDL2, SEZ6L2, AHNAK, COLGALT2, TPPP3, BMP5, IL18R1, KCNN4, GALNT18, B3GALNT1, SGCE, LYPD1, TIMP1, CDH5, DNAH12, C1orf198, SHANK3, CLDN3, KIF11, CELSR3, KCNK3, LSR, GADD45B, KIF4A, ZBBX, FOLR3, SRD5A3, HOOK1, AADAC, SECISBP2L, IL18RAP, SERINC2, TRPV2, FILIP1, PTTG1, HJURP, CCDC85A, FLI1, BPIFA1, DSP, ADRB1, GSTM5, CRIM1, SH3GL3, JAM2, MMRN1, ST6GALNAC2, CENPM, AKAP12, GIMAP7, VEPH1, PLEKHH2, ABCA9, LHFPL6, PDLIM3, ABCA4, SCG5, SPAG4, CDC45, DAPK2, MYEOV, NDC80, ADAMTS1, RSPO2, CDT1, MMP12, HES6, FPR1, HEY1, F12, COL17A1, DNAJC22, ATAD2, CSRNP1, EMP2, GABARAPL1, ATP1A2, ENPP2, CAPSL, TPSAB1, MEIS1, CBX7, HOXA5, FBP1, FZD4, GHR, GINS2, DNASE1L3, CYP4B1, DPT, CD33, SOX18, DLL1, ENC1, WFDC3, NTN4, RALGPS2, HCK, AOC3, SFRP1, FHL1, CNTN6, HBB, RGS22, CEMIP, KIF2C, RSPH9, FAM162B, SCEL, MSR1, GIMAP1, OCIAD2, EGR1, APOLD1, KLF2, UHRF1, CYP27B1, SLC2A1, MCM4, ACP5, SLC39A8, KCNT2, DUOX1, ALDH1A1, KL, SUGCT, CD36, MS4A2, FNDC1, CLEC3B, TACC1, ELAPOR2, SOCS3, MARCO, PAPSS2, CST2, BUB1, SLC39A11, SCGB1A1, FAT3, PMP22, GZMH, NUSAP1, SIX1, NECAB1, SOSTDC1, EDN1, CPA3, FBLN1, HMGB3, CDC42EP2, SGCG, AQP1, GPR146, INMT, SLIT3, SIX4, LGI3, GIMAP5, DBNDD1, PRICKLE2, TIMP3, ADH1A, LMO2, TRHDE, ACVRL1, DPEP2, TMPRSS4, GFOD1, DACH1, SERTM1, RNF125, HNF4G, NTNG1, TSPAN7, ITLN2, PHACTR2, BTK, SELENBP1, ECSCR, TCEAL2, MMP11, TMEM178A, CHST9, S100P, SPAG5, THBS2, KCNK12, GAS6, MUC13, SFTPC, CAV2, TCN1, GPA33, KIFC1, KCNK5, KRT4, CRABP2, ACACB, AIM2, MUC20, MCEMP1, AQP4, C1orf21, SLCO2A1, SELP, FCGBP, CYTL1, EEF1A2, GATA2, VEGFD, ZFP36, STIL, CLIC5, FAM167A, MAL, EGLN3, RSPH4A, DMBT1, NCF2, FGL2, FERMT2, COX7A1, NLRC4, NDNF, DKK2, GFRA3, GJA4, SPP1, KIF14, PLEK2, CYBRD1, SEMA5A, LMOD1, CASQ2, C2CD4A, GPM6B, TMEM47, PLA2G4F, PHLDA2, TBX4, SBSPON, GMFG, PLA2G1B, CNRIP1, SELE, LEMD1, S100A3, CNN1, FGFBP2, MS4A8, GLDN, RNF43, VIPR1, SEMA3G, IFT57, C4BPA, MUC16, CDH3, CCL2, PRC1, LAMP5, MT1M, PPARGC1A, ITPRIP, TFF1, CACNA2D2, WNT3A, NEK2, LRRC32, LYVE1, CCNB1, CNFN, SACK1H, PPP1R15A, ECM2, PEBP4, ACKR4, F13A1, DDIT4L, SLPI, SPAG6, KRT15, ST6GALNAC1, BUB1B, TGFBR3, CDCA7, MFAP4, EPHX3, WIF1, HHIP, NPNT, TOP2A, HORMAD1, LRRN3, ETS2, XKRX, COL13A1, TESC, CBLC, TMEM184A, TOX3, SLC7A5, FRMD5, CES1, TROAP, ROBO4, INAVA, BIK, PPBP, GBP4, LAMC3, GDF10, MAOB, C1orf115, EGF, CFB, CAPN12, TRIP13, PROM2, PECAM1, PBK, RAB26, C1QB, CCL23, ARHGEF16, S100A4, PPP1R14A, RMI2, RASL12, BEX1, ZNF385B, SLC31A2, CXCR2, NDRG4, ECT2, MKI67, ID4, CAMP, ABCA3, PTPN21, CDCA8, HK3, LAMA4, RGS17, DAW1, NOTCH4, MYADM, CD300LF, RTKN2, SLC1A1, CXCL2, RGS2, LMCD1, GOLM1, FCN1, ZWINT, SNCA, RNF144B, WWC2, LPL, GALNT3, MDK, CLDN5, LIMS2, C7, S100A12, TUBB2B, PPP1R3C, EDNRB, EML1, HEG1, HOXA4, PSAT1, PTPRM, IL37, PGM2L1, FCER1G, ABCA6, KRT6A, MMP7, LEPR, SCN4B, SACK1A, CCDC178, PDE2A, MCM2, ADH1B, ASPA, FCGR3B, LCN2, TEKT1, HSPB6, CFP, OGN, LMO7, CYP27A1, GLB1L3, FABP4, RXFP1, ARHGEF26, OLFML2A, BCL2L15, TMEM88, NDRG2, CTHRC1, ST6GALNAC5, KLF6, TMT1B, PTGDS, COMP, ID1, FOXA3, DPYSL2, DNAJB4, NOSTRIN, GGCT, DUOXA1, CPED1, RAB25, MMP28, CHEK1, GIMAP6, HBA2, CETP, EPAS1, ITGA11, MYL9, MYOM2, TMEM74B, ASPM, EGR2, RETN, PDK4, CCNB2, GPER1, ADCY4, TOX2, SRGN, SLC35F2, CLIC3, HMMR, PCP4, MFNG, LRRK2, SEMA6A, CSF3, PEAR1, PCOLCE2, SH2D3C, CP, MND1, HP, TGM1, OSR1, CD300C, RUNDC3B, BTG2, CYP24A1, CST1, SPOCK2, PROS1, RECK, PPARG, IL33R, NCKAP5, SPRYD7, SUSD2, REEP6, CHRDL1, NEDD4L, UNC5CL, PTGIS, MFAP5, CDH13, ANGPTL1, TUBB3, CXCL14, TMOD1, GPR37, UBE2C, GPX3, CLEC14A, UBE2T, B3GNT6, VTCN1, COLEC12, HSPB3, PTGER4, VSIG2, CTSG, CDKN3, FGFR4, HSPB2, MYOC, PLSCR4, CCL21, STK32A, ALDH18A1, RGCC, NKG7, ABI3BP, CCDC17, CAMK2N1, C1QTNF7, ECRG4, EPN3, MT1X, MSRB3, XDH, TXNDC17, TM6SF1, PKDCC, IGSF9, SALL4, CDCA5, CHI3L2, PTGES, CD69, C6, AURKA, FGF11, ANKRD1, CAVIN2, PPP1R14D, TTYH3, FFAR4, ZMYND10, MT1E, MS4A15, LRRC46, FMO2, STON1, TLCD1, IGF2BP3, ARMCX1, ARHGEF6, TNFRSF21, GPC3, BIRC5, COX4I2, GJB2, CA2, PGM5, MME, SMPDL3B, CIMIP1, GNLY, SRD5A1, ALPL, PFKP, STX11, SVEP1, NME1, SULT1C2, EZH2, SRPX, LAMP3, FOXM1, RSPO1, KRT80, ESAM, ATP10B, OLFML1, MGP, TPPP, ZNF106, PITX1, CENPF, SOX17, VSIG4, FOXF1, CRTAC1, AGER, BMP2, ADARB1, PLCXD3, PRKCE, VWF, ACTG2, ENTREP1, CLDN11, NMU, AGR2, KLRF1, SOX4, LIMCH1, PLAC9, PKNOX2, DEPDC1B, FUT3, ICAM2, CLXN, EPB41L3, PGC, MS4A7, NRN1, EMP1, GPM6A, SPINK1, GPD1, ANKRD29, STX1A, IGFBP3, CDHR3, ENG, XPR1, DUSP1, FDCSP, NRIP3, KNTC1, SLC7A11, GYPC, CRLF1, SPMIP6, WFDC1, TCF21, TTC29, HYAL1, CMTM2, SASH1, NDN, SLC41A2, COL1A1, GSTM3, TM4SF4, GNG11, GPT2, KLF4, CHPT1, FOSB, SFTPD, COL10A1, WASF3, RASAL1, F2RL1, CLEC1A, CRYAB, ID3, CAT, TBX3, SRPX2, RASIP1, SLC19A3, MORN5, ODAM, STARD8, HPGD, CYYR1, LIN7A, DSG2, ARHGAP44, ZBTB16, EMP3, TMEM204, TFAP2A, FA2H, RARRES2, FABP5, GKN2, RAI2, GIMAP8, KRT8, EXO1, COL3A1, SLC16A9, ADAMTS8, SLIT2, SRPK1, SPTBN1, CLDN10, AFAP1L1, MAP7D2, AQP9, DCN, TK1, KIF26B, CA4, ITLN1, CDC20, TTLL7, RAMP3, KANK2, PTPRB, IL33, HSD11B1, GRIA1, BCHE, RAPGEF4, WFS1, GIMAP4, CDH1, SLC51B, FUT2, SULF1, FRMD3, LDB2, ST6GALNAC3, GDF15, LAPTM4B, FGD5, IL3RA, DLGAP5, GAS1, RBP4, LILRA2, BZW2, ITPKA, FGB, CPB2, SULT1C4, ZIC2, BTNL9, SPDEF, TUBB6, ADAMTSL3, RRM2, NR4A2, GCNT3, EFNA4, B3GNT3, ACADL, PRAM1, OSCAR, HSPA12B, SFN, FXYD6, ACKR1, LRRC36, GOLGA7B, TEK, FEZ1, NCAPG, RHOJ, IL6, ATOH8, RERG, SGPP2, TLR8, FAR2, MXRA5, SSTR1, MTURN, SPARCL1, C14orf132, F10, ADAM8, CCBE1, SLC50A1, RAD51AP1, AURKB, PAFAH1B3, SAPCD2, CLDN18, TLR4, TYROBP, ETV4, STXBP6, ANGPT1, IL1B, KLF9, CGNL1, HLF, CD93, ADTRP, C1orf87, DYNLRB2, PRG4, ERICH3, MAMDC2, CEACAM1, FOS, RAD54L, CEACAM5, ALKAL2, ID2, DEPTOR, CD300LG, ANOS1, LTBP4, DEPDC1, FCER1A, CCL14, KCNJ8, TBX2, ASF1B, SLFN13, S100A8, SPC24, RPL39L, MMP9, REEP1, AGBL1, SH3GL2, LRRC31, AGTR1, HOATZ, ABCG2, DENND2A
Column: TCA-16-e70020-s005.xlsx-Table_S5-Table_S5_DEGs_by_RRA_analysis

Genes (58): GPD1, S1PR1, CYP24A1, HPGD, GABARAPL1, SLC2A1, MMP1, ACADL, DPEP2, PLA2G1B, ST6GALNAC5, REEP6, B3GALNT1, FAR2, OLR1, PTGIS, PTGES, AOC3, HSD11B1, PPARG, FUT3, CA4, ADH1B, ACACB, LPL, TNFRSF21, SRD5A3, ST6GALNAC3, ABCC3, GPX3, CHPT1, INMT, CAV1, PLA2G4F, CYP4B1, ADH1A, ANKRD1, FA2H, LEPR, B3GNT3, PTGDS, SOCS3, CYP27A1, CYP27B1, HSD17B6, FABP5, PPARGC1A, FABP4, BCHE, PLBD1, SGPP2, SRD5A1, CD36, GPX2, FUT2, ALOX5AP, CA2, ALDH1A1
Column: TCA-16-e70020-s004.xlsx-Sheet1-Table_S6_LMRGs_dif_by_RRA_analysis

Genes (52): CYP4B1, SGPP2, CA4, DPEP2, SLC2A1, B3GNT3, S1PR1, GPX3, FUT2, GPX2, LEPR, CA2, FA2H, HSD17B6, CYP24A1, BCHE, ACACB, ST6GALNAC3, GPD1, FAR2, ABCC3, ADH1B, CYP27A1, OLR1, ACADL, SOCS3, PPARG, B3GALNT1, FABP5, SRD5A3, REEP6, TNFRSF21, CYP27B1, ALOX5AP, CAV1, ST6GALNAC5, MMP1, CD36, ANKRD1, PTGDS, PLA2G1B, LPL, INMT, FUT3, SRD5A1, ADH1A, PLBD1, PTGIS, PLA2G4F, AOC3, PTGES, FABP4
Column: TCA-16-e70020-s008.xlsx-Sheet1-Table_S7_The_intersection_of_LMRGs_DEGs_form_TCGA_and_GEO_datasets

Genes (327): STAT3, FABP12, ALAD, IDH1, FUT5, ST3GAL5, FABP1, APOD, PNLIPRP2, INSIG1, PPARGC1A, FABP9, ENPP7, PTGR1, SMPD1, FABP4, BPHL, GPD1, PRDX6, ACBD6, CD36, GPX7, ACADL, APOA2, PIK3CG, PLEKHA1, SLC27A2, GPD1L, UGDH, MMP1, ALPI, KDSR, ADH4, UGT1A1, PPM1L, OSBPL9, ECHS1, CREBBP, B4GALT1, GPX5, ILK, PLA2G2C, SPHK2, ST3GAL6, NR1H2, HSD17B7, CRAT, ACADVL, ASAH2, ARSB, ALDH3A1, VAPA, POMC, GPX1, AKR1C4, FH, GM2A, SOCS3, ASAH1, CERT1, ACADSB, GLUL, UGT1A6, DGKB, FIG4, UBC, BMPR1B, GLIPR1, PLA2G2D, CA2, B3GALT2, ST6GALNAC5, LGMN, IDI2, TXNRD1, MLYCD, APOA1, H2AZ1, SULT2A1, UGT2A1, UGT1A8, ACAA1, AKT2, SUMF2, ADH1C, HEXB, TNFRSF1A, IDI1, GC, ALDH3B1, AKR1D1, ALDOA, ERP29, PTGR2, HSD17B1, GLB1, MTMR6, PTGES3, PLD3, ACOT8, HMGCS2, ACHE, SMS, ACADM, PLIN3, CROT, MDH1, BLVRA, STAR, HSD17B11, PCBD1, RDH16, HSD17B14, ALDH2, CYP3A4, AKR1C3, TRADD, APEX1, ENO3, HPGD, CA6, GRHPR, RAN, ST6GALNAC6, MAPKAPK2, APOC3, PLA2G12B, ALDH1A1, OLR1, ACP6, LGALS1, MTMR1, ACOT13, GLTP, MAPK10, HSPH1, ADH7, NSDHL, GAPDHS, PLA2G1B, UROS, ESRRA, PTEN, NFKB1, CA4, BDH2, DBI, FABP3, MAPK9, HSD17B10, ANKRD1, SPTLC1, CAMKK1, NFKBIB, SUMF1, ALOX15B, B3GNT4, AKR1C1, PIP4K2B, NCOA2, DECR1, PLA2G2A, NR1D1, RAB14, NEU1, LPCAT2, B3GNT2, PIAS4, ADH6, HIBCH, MCEE, APOA5, CGA, ARF3, PTGS2, FABP2, BCHE, ST3GAL2, ADIPOQ, MBTPS1, LRP2, MED4, ECI2, PNLIP, TDO2, PLTP, ACAT2, PDPK1, PLA2R1, PSAP, AGT, HADH, DPEP2, PNLIPRP1, VAPB, A4GALT, FASN, DLD, RAB5A, PTS, AKT1, PECR, PTPN13, COMT, TBXAS1, CEL, CSNK2A1, BMX, MED1, PIP4K2A, INPP5E, CPNE1, GPCPD1, CSNK1G2, PON1, ADH1A, PRKCQ, AKR1B1, ALB, CBR3, CD1D, PIK3C2A, CSNK2B, VDR, DECR2, GAL3ST1, S100A10, PLEKHA4, FUT9, DPEP1, PTPN11, PLBD1, ABO, MIF, STARD5, ENO2, UBE2L6, ST3GAL1, RUFY1, SPTLC2, ARSA, B4GALT2, HMGCS1, B4GALT3, B3GALT1, ST6GALNAC3, UROD, SPHK1, ACSF2, RAP1GDS1, CRYZ, PMVK, LTA4H, METAP1, GSTZ1, SUMO2, AKR1A1, ACBD7, CTSA, OCRL, PNPLA2, GPX2, AGRP, TNFRSF1B, ECH1, ENPP6, PRKACA, GABARAPL1, TNFRSF21, ACAT1, FAAH2, PTGDS, PTGES2, TNF, B4GALT6, GGPS1, CERS5, CSNK2A2, PLA2G10, CUBN, KPNB1, ACLY, RAB4A, FUT3, PPT1, B4GALNT1, CBR1, PITPNB, PLA2G2E, PCK1, HPGDS, ARSK, FUT2, PLA2G5, ARF1, GCNT2, LCN1, FABP5, CPOX, CPT1B, UBE2I, ADH5, ADH1B, SULT1E1, NR1H4, MVD, FABP6, HMGCR, TNFAIP8, MVK, LEP, MAPK8, ACADS, ANGPTL4, ODC1, LEPR, G0S2, LCAT, ETNK1, LHB, PSME1, LDHA, HSD17B8, CHKB, GSTM4, PPARA, SULT2B1
Column: TCA-16-e70020-s001.xlsx-deCODE_LMRG_pQTLs-Table_S10_deCODE_LMRGs_pQTLs; TCA-16-e70020-s001.xlsx-deCODE_LMRG_pQTLs-Unnamed_12

Paper: PMC11922676 (part 2 of 2)
